Paper: PMC5706510
Gene lists read by software from the paper's tables and supplementary files (Rummagene). Names were converted to human gene symbols, whatever the organism studied; row order is not kept.

Column: JCMM-21-3244.nxml--Gene_name
Caption: were predicted as target genes in miRWalk and were selected for further analysis (Table **4**)  Changes in human gene expression between NTD cases and controlsCCND1COL1A1SMOXADMEGR1CDKN1ADCNIL1BSCPEP1DNMT3BFBXW7PGM2L1VSNL1
Genes (13): ADM, CCND1, CDKN1A, COL1A1, DCN, DNMT3B, EGR1, FBXW7, IL1B, PGM2L1, SCPEP1, SMOX, VSNL1
